Paper: PMC2903569
Gene lists read by software from the paper's tables and supplementary files (Rummagene). Names were converted to human gene symbols, whatever the organism studied; row order is not kept.

Column: 1471-2105-11-305-S2.XLS-noname-Gene_Set_Seed
Caption: spreadsheet of the common regulators and their targets can be found in Additional file **2**  Additional file 2List of common regulators through subnetwork enrichment. Subnetwork enrichment analysis of the predicted 58 genes through Pathway Studio identified 35 common regulators of the type "Pathway" with 6 or more predicted genes. Common regulator, subnetwork type, total number of neighbors, number of overlapping markers, percentage of overlapping markers, gene set seed, overlapping markers, p-value and rank number are shown  Click here for file
Genes (23): AGT, AKT1, BMP2, EGF, EP300, ESR1, FGF2, GH1, IFNG, IGF1, IL1B, IL6, JUN, MAPK1, MAPK14, MAPK8, NFKB1, PRRT2, SP1, SRC, TGFB1, TNF, TP53

Column: 1471-2105-11-305.nxml--Gene
Caption: Table **2**  Gene rankingCOL1A2S100A2TFF1INHBAWNT5AGJA1GNG11GSTM3IGFBP5IFI16FDXRCTGFNUPR1GSTP1CYP1B1TOP2AESR1IFITM3MX1CDKN2ACD44MTHFD1VAV3TFAP2AHOXA9DHRS2CBFA2T3ZIC1LITAFADAM12IFITM2EFSTACSTD2GSTO1CGREF1MAFBCAMK2N1SEMA3FRAB25ANXA13ALCAMEIF4BGATA3RAB21PTNPYCARDMAPK13IGFBP2S100A6C12orf24IGFBP7ALDH4A1APITD1CRABP2ITGB4BMP1UNGFAM134A
Genes (57): ADAM12, ALCAM, ALDH4A1, ANXA13, BMP1, CAMK2N1, CBFA2T3, CCN2, CD44, CDKN2A, CGREF1, COL1A2, CRABP2, CYP1B1, DHRS2, EFS, EIF4B, ESR1, FAM216A, FDXR, GATA3, GJA1, GNG11, GSTM3, GSTO1, GSTP1, HOXA9, IFI16, IFITM2, IFITM3, IGFBP2, IGFBP5, IGFBP7, INHBA, ITGB4, LITAF, MAFB, MAPK13, MTHFD1, MX1, NUPR1, PTN, PYCARD, RAB21, RAB25, RETREG2, S100A2, S100A6, SEMA3F, TACSTD2, TFAP2A, TFF1, TOP2A, UNG, VAV3, WNT5A, ZIC1
